Gene lists read by software from the paper's tables and supplementary files (Rummagene). Names were converted to human gene symbols, whatever the organism studied; row order is not kept.

Genes (6): MUC6, CDX2, SMAD4, MUC5AC, MUC2, MUC1
Column: v1.xml-Table_1-Antibody

Paper: PMC5083199
